Paper: PMC13043884
Source: Rummagene, which extracts columns of genes from supplementary tables. Genes are given as human symbols even where the study used another organism, and not in the table's order.

Column: 41531_2026_1292_MOESM3_ESM.xlsx-DEG-Gene_name
Genes (2475): AANAT ABAT ABCA12 ABCA13 ABCA3 ABCA8 ABCC8 ABCC9 ABCD2 ABCG1 ABCG2 ABCG4 ABI3BP ABLIM1 ACAN ACCS ACKR1 ACKR3 ACOT7 ACOT9 ACSBG1 ACSF2 ACSL6 ACTL6B ACTN3 ACVRL1 ADAM11 ADAM22 ADAMTS1 ADAMTS14 ADAMTS15 ADAMTS20 ADAMTS4 ADAMTSL1 ADAMTSL4 ADAP1 ADAP2 ADARB2 ADCY1 ADCY4 ADCY8 ADCYAP1 ADCYAP1R1 ADD2 ADGRA2 ADGRB1 ADGRB3 ADGRD1 ADGRG1 ADGRG4 ADGRG6 ADIPOQ ADRA1A ADRB2 AEBP1 AFDN AGAP2 AGBL4 AGR2 AGT AGTPBP1 AGTR1 AGTR2 AGXT AIF1 AJAP1 AK5 AK7 AKAP6 AKNA AKR1C1 AKR1C2 ALDH1A1 ALDH1A3 ALDH3B2 ALDH4A1 ALDH5A1 ALDH8A1 ALOXE3 ALS2CL ALX1 ALX4 AMELX AMER2 AMER3 AMOT AMPH ANGPT2 ANGPTL1 ANGPTL2 ANGPTL4 ANGPTL6 ANGPTL7 ANK2 ANK3 ANKRD29 ANKRD45 ANKRD55 ANKRD6 ANKS1B ANLN ANO1 ANO4 ANO5 ANOS1 ANXA1 ANXA3 ANXA4 ANXA8L1 AOAH AP1S3 AP3B2 APBA1 APBB1IP APC APC2 APCDD1 APCDD1L APELA APLN APLNR APLP1 APOBEC3B APOBEC3C AQP11 AQP4 AQP5 AQP6 AR ARAP2 ARFGEF3 ARG2 ARHGAP15 ARHGAP22 ARHGAP28 ARHGAP33 ARHGAP44 ARHGDIG ARHGEF16 ARHGEF19 ARID3B ARK2C ARL4C ARMCX2 ARMCX3 ARMCX6 ARNT2 ARRB2 ARSI ARSJ ARSL ARVCF ASAH2B ASB11 ASB12 ASCL1 ASF1B ASGR1 ASIC2 ASIC4 ASPHD1 ASPNAT ASRGL1 ASTN1 ATAT1 ATCAY ATL1 ATOH8 ATP10A ATP13A2 ATP13A4 ATP1A3 ATP1B1 ATP2B2 ATP2B3 ATP2C2 ATP6V0A1 ATP6V0D2 ATP6V0E2 ATP6V1B1 ATP6V1G2 ATP8A2 ATP9A ATRNL1 AZIN2 B3GALT5 B3GAT1 B3GAT2 B3GNT4 B3GNT7 B3GNT9 B4GALNT1 B4GALT1 BAALC BAIAP3 BAMBI BARHL1 BARHL2 BARX1 BARX2 BCAN BCKDHB BCL11B BCO1 BEND4 BEND7 BEX1 BEX2 BEX5 BGN BHLHE22 BHLHE40 BICC1 BICDL1 BMAL2 BMP5 BMPER BNC2 BOC BPIFB4 BRINP1 BRINP2 BRINP3 BRSK1 BRSK2 BSN BTBD17 BTBD8 BTC BTNL9 C10orf90 C14orf132 C19orf38 C19orf73 C1QL1 C1QL2 C1QL4 C1QTNF1 C1QTNF2 C1QTNF4 C20orf203 C2CD4C C2orf15 C2orf72 C2orf80 C3 C5AR1 C5orf15 C7 CA10 CA11 CA13 CA3 CA8 CA9 CAB39L CABP1 CACNA1B CACNA1D CACNA1E CACNA1G CACNA1I CACNA2D3 CACNG2 CACNG3 CACNG4 CACNG5 CACNG7 CACNG8 CADM2 CADM3 CADM4 CADPS CADPS2 CALB1 CALB2 CALCA CALCB CALCRL CALML5 CALML6 CALN1 CALY CAMK2B CAMK2N2 CAMKV CAMSAP3 CAPG CAPN14 CAPN5 CAPN6 CAPNS2 CAPS2 CARD16 CARMIL2 CARMIL3 CARNS1 CASKIN1 CASP8 CASQ1 CATSPERG CAVIN1 CBLN1 CBS CC2D2B CCDC112 CCDC177 CCDC178 CCDC181 CCDC183 CCDC184 CCDC188 CCDC198 CCDC200 CCDC3 CCDC62 CCDC68 CCDC8 CCDC88B CCDC92B CCM2L CCN1 CCN2 CCN4 CCNA1 CCSER1 CD200 CD24 CD248 CD302 CD34 CD38 CD40 CD7 CD74 CD79B CD82 CD8A CD99 CDC25A CDC42EP5 CDC50B CDCA4 CDH10 CDH11 CDH12 CDH17 CDH18 CDH19 CDH20 CDH22 CDH23 CDH4 CDH6 CDH7 CDHR2 CDK1 CDK5R1 CDK5R2 CDKL2 CDKN1A CDKN2D CDON CELF3 CELF4 CELF5 CELSR2 CELSR3 CEND1 CENPVL3 CEP15 CEP19 CERKL CFAP221 CFAP53 CFAP54 CFAP65 CFAP90 CFAP91 CFAP92 CFI CGAS CGN CGNL1 CGREF1 CHAD CHADL CHAT CHD5 CHGA CHGB CHI3L2 CHL1 CHODL CHRDL1 CHRDL2 CHRM2 CHRM4 CHRNA2 CHRNA3 CHRNA5 CHRNB2 CHRNB4 CHST14 CHST8 CHSY1 CIDEC CIITA CILP CILP2 CIROZ CKB CKMT1A CKMT1B CKMT2 CLASP2 CLCNKB CLDN11 CLDN9 CLEC11A CLEC18A CLEC18C CLGN CLMP CLVS1 CLVS2 CMIP CMKLR1 CMKLR2 CMYA5 CNGA3 CNGB1 CNIH2 CNMD CNN1 CNNM1 CNPY1 CNR1 CNTN1 CNTN2 CNTN5 CNTNAP2 CNTNAP3 CNTNAP4 CNTNAP5 COCH COL11A1 COL11A2 COL12A1 COL13A1 COL14A1 COL15A1 COL16A1 COL1A1 COL1A2 COL20A1 COL24A1 COL27A1 COL2A1 COL4A6 COL5A1 COL5A2 COL6A2 COL8A2 COL9A1 COL9A2 COL9A3 COPZ2 CORO1A CORO6 CORT COX6A2 COX7A1 CP CPEB1 CPLX1 CPLX2 CPNE4 CPNE5 CPNE7 CPNE8 CPNE9 CPQ CPT1C CPXM2 CR1 CRABP1 CRABP2 CRACD CRB1 CRB2 CREB3L1 CREB3L2 CREG2 CRHBP CRHR2 CRISPLD1 CRISPLD2 CRMP1 CRYBG2 CRYM CSDC2 CSF1R CSGALNACT1 CSMD1 CSMD2 CSMD3 CSPG4 CSPG5 CSRNP3 CSRP3 CSTA CTF1 CTLA4 CTNNA2 CTNND2 CTSK CTSS CTXN1 CTXN2 CUX2 CXADR CXCL10 CXCL12 CXCL16 CXCR4 CXXC4 CYBA CYBRD1 CYFIP2 CYP1B1 CYP20A1 CYP24A1 CYP27C1 CYP2S1 CYP2W1 CYP46A1 CYP4X1 CYS1 CYSLTR1 CYTIP CYTL1 CYYR1 DAAM1 DAAM2 DAB1 DAB2 DACH1 DACT1 DAPL1 DBX1 DCAF5 DCC DCLK1 DCLK2 DCLK3 DCN DCX DDAH1 DDIT4L DDN DDR1 DDR2 DDX25 DDX60L DENND1C DENND3 DEPDC1 DEPTOR DGKG DGKH DGKK DHRS3 DIAPH3 DIO2 DIO3 DIPK1C DIPK2A DIRAS1 DIRAS2 DIRAS3 DISP2 DISP3 DLGAP2 DLGAP3 DLL3 DLX1 DLX2 DMBT1 DMBX1 DMRT2 DMTN DNAAF1 DNAAF11 DNAH2 DNAH7 DNAI1 DNAI7 DNAJB5 DNAJC1 DNAJC28 DNAJC5 DNAJC6 DNER DNM3 DOC2A DOCK3 DOCK8 DOK2 DOK5 DPF1 DPF3 DPP10 DPP6 DPT DPYD DPYSL3 DPYSL4 DPYSL5 DQX1 DRC2 DRC7 DRD1 DSC2 DSCAM DSCC1 DSE DTL DTX1 DUSP26 DUSP8 DYDC2 E2F7 E2F8 ECEL1 ECRG4 EFCAB10 EFCAB12 EFCC1 EFEMP1 EFEMP2 EFHC2 EFNB1 EFR3B EFS EGFL6 EGFLAM EHD2 EIF4E1B ELAPOR1 ELAVL2 ELAVL3 ELAVL4 ELF4 ELFN2 ELK3 ELMOD1 ELN ELOVL2 ELOVL7 EMB EME1 EMILIN1 EMILIN2 EMILIN3 EML5 EML6 EMP1 EMP3 EMX2 EN2 ENG ENHO ENKUR ENO2 ENPEP ENPP1 ENPP4 ENPP5 ENTPD2 ENTREP2 EPCAM EPCIP EPHA10 EPHA8 EPHB1 EPHB3 EPHB4 EPHX4 EPS8L1 EPSTI1 EPX EPYC ERAP2 ERBB4 ERC2 ERG ERICH2 ERICH5 ERLIN1 ESCO2 ESM1 ESPN ESRRG ETS1 ETS2 EVA1A EVC2 EXTL1 EYA1 EYA4 EYS F2RL1 F2RL2 FAAH2 FABP4 FABP5 FABP6 FABP7 FAM107A FAM110B FAM124A FAM131B FAM133A FAM135B FAM167A FAM169A FAM181A FAM181B FAM184A FAM184B FAM219A FAM221A FAM234B FAM241B FAM43B FAM47E FAM78B FAM81A FAP FAR2 FARP1 FAT3 FAT4 FAXC FBLL1 FBLN1 FBLN7 FBN1 FBN2 FBP2 FBXL16 FBXL19 FBXL2 FBXL7 FBXO15 FBXO17 FBXO32 FBXO40 FBXO41 FCGRT FCHO1 FCRLB FER1L6 FES FGD3 FGD5 FGF1 FGF12 FGF13 FGF14 FGF17 FGFBP3 FGFR1 FGFR2 FGFRL1 FGL2 FHDC1 FHIT FHOD1 FHOD3 FIBCD1 FIBIN FJX1 FKBP10 FKBP14 FKBP1B FKBP7 FLI1 FLNB FLRT2 FLT1 FMN2 FMOD FN1 FNDC1 FNDC3B FNDC4 FOS FOXA3 FOXB1 FOXC2 FOXD3 FOXJ1 FOXO6 FOXP2 FOXQ1 FRAS1 FRAT1 FRAT2 FRMD5 FRMD6 FRRS1 FRZB FSD1 FSD1L FSIP2 FST FSTL1 FSTL5 FUT1 FUT4 FUT9 FXYD3 FXYD5 FXYD7 FYB1 FYCO1 FZD10 FZD2 FZD3 FZD4 FZD9 G0S2 GABBR2 GABRA1 GABRA2 GABRA3 GABRA5 GABRB1 GABRB2 GABRB3 GABRE GABRG1 GABRG2 GABRQ GAD1 GAD2 GADD45B GADL1 GAL3ST3 GALNT10 GALNT12 GALNT13 GALNT15 GALNT16 GALNT17 GALNT5 GALNT6 GALNT9 GALNTL6 GALR1 GAP43 GARIN5A GAS1 GAS2 GASK1A GATA3 GATA6 GBGT1 GBP1 GBX2 GCK GCKR GCNT1 GCNT2 GDAP1 GDAP1L1 GDF15 GDF5 GDF6 GDF9 GDNF GDPD1 GDPD2 GFOD1 GFPT2 GFRA3 GFY GGN GHR GHRHR GIPR GJA1 GJA3 GJB2 GJB6 GLA GLB1L2 GLCCI1 GLDC GLI1 GLI2 GLIS1 GLRA2 GLRA3 GLS2 GLT1D1 GLYATL1 GLYATL2 GLYCTK GNA14 GNAO1 GNAZ GNG3 GNG4 GNG7 GOLGA7B GOLT1A GORAB GPC2 GPC4 GPC5 GPC6 GPER1 GPLD1 GPM6A GPM6B GPR12 GPR132 GPR137C GPR149 GPR157 GPR158 GPR17 GPR173 GPR179 GPR19 GPR20 GPR37 GPR37L1 GPR61 GPR85 GPRIN1 GPRIN2 GPRIN3 GPSM2 GPX3 GPX7 GPX8 GRAMD2A GREB1L GREM1 GREM2 GRHL1 GRHL2 GRHL3 GRIA1 GRIA2 GRIA3 GRIA4 GRID2IP GRIK3 GRIN1 GRIN2A GRIN2B GRIN2C GRIN3A GRIP1 GRIP2 GRM1 GRM3 GRM5 GRM7 GSAP GSDMD GSG1L GSTM1 GSTM5 GSX1 GUCY1A1 GUCY1A2 GULP1 GXYLT2 GZMB H6PD HAAO HAP1 HAPLN1 HAPLN2 HAPLN3 HAS2 HAS3 HAUS7 HBQ1 HCN1 HCN2 HCN3 HCN4 HECW1 HEPACAM HERC6 HES2 HES4 HES5 HES7 HFE HHIP HHIPL2 HID1 HIF1A HIF3A HIP1R HIPK2 HJURP HLA-DPA1 HLA-F HMCN1 HMCN2 HMGA2 HMX1 HNF4G HNMT HOOK1 HPCA HPCAL1 HPCAL4 HRH1 HRH3 HRK HS3ST4 HS6ST3 HSBP1L1 HSD11B1L HSPA12B HSPA1A HSPA2 HSPB1 HSPB7 HTR1B HTR1E HTR2A HTRA1 HTRA3 HYDIN IAPP ICA1 ICAM1 IDO1 IFIH1 IGDCC4 IGF1 IGF2 IGFBPL1 IGFL4 IGFN1 IGLON5 IGSF21 IGSF5 IGSF9 IGSF9B IKZF1 IKZF2 IL10RA IL11 IL11RA IL13RA1 IL13RA2 IL1RAP IL21R IL27RA IL31RA IL4R IL7R ILDR2 INA INHBA INHBB INPP5J INSC INSM1 INSRR INSYN2A IQGAP3 IQSEC3 IRAG1 IRAK3 IRS4 ISL2 ISLR ISLR2 ISM1 ISM2 ISOC1 ITGA1 ITGA10 ITGA11 ITGA5 ITGA9 ITGAV ITGB3 ITGB4 ITGB5 ITGB8 ITGBL1 ITIH6 ITM2A ITPRIPL1 ITPRIPL2 JAKMIP1 JAKMIP2 JCAD JDP2 JPH3 KANK3 KANK4 KASH5 KBTBD8 KCNA1 KCNA2 KCNA3 KCNA4 KCNAB2 KCNAB3 KCNB1 KCNB2 KCNC1 KCNC4 KCND2 KCND3 KCNE3 KCNE4 KCNH4 KCNH5 KCNH6 KCNH7 KCNH8 KCNIP1 KCNIP2 KCNIP4 KCNJ2 KCNJ3 KCNJ5 KCNJ6 KCNJ8 KCNJ9 KCNK1 KCNK10 KCNK12 KCNK2 KCNK3 KCNK5 KCNK9 KCNMA1 KCNMB4 KCNQ2 KCNQ3 KCNQ5 KCNS1 KCNS2 KCNT1 KCNV1 KCTD16 KDELR3 KDR KHDRBS2 KIAA0319 KIAA0513 KIAA1549L KIAA1755 KIAA1958 KIF12 KIF17 KIF18B KIF1A KIF20A KIF21A KIF21B KIF26A KIF26B KIF3A KIF3B KIF3C KIF5A KIF5C KIFC1 KIFC2 KIRREL1 KIRREL2 KIRREL3 KISS1R KIT KLC3 KLF4 KLHDC7B KLHDC8A KLHL1 KLHL13 KLHL14 KLHL32 KLHL33 KLHL35 KLHL4 KLHL6 KLK10 KLK6 KNL1 KRT222 KRT23 KRT7 KRT80 KRT81 KRT86 KRTAP5-1 KSR2 L1TD1 L3MBTL4 LACC1 LAMB1 LAMP5 LANCL2 LANCL3 LAPTM4A LARGE2 LASP1NB LAYN LBH LBP LCN2 LCTL LEMD1 LFNG LGALS1 LGALS3 LGI3 LGR5 LHFPL2 LHFPL3 LHFPL4 LHFPL5 LHX1 LHX5 LHX9 LIFR LIN28A LIN28B LIN7A LINGO2 LINGO3 LIX1 LMNTD2 LMO1 LMO3 LMTK3 LONRF2 LOX LOXL1 LOXL4 LPAR3 LPAR4 LPCAT2 LRATD1 LRFN5 LRGUK LRIG3 LRP2 LRP6 LRRC1 LRRC10B LRRC14B LRRC15 LRRC2 LRRC24 LRRC26 LRRC36 LRRC39 LRRC3B LRRC4 LRRC49 LRRC55 LRRC7 LRRC73 LRRC9 LRRIQ1 LRRK1 LRRN2 LRRN3 LRRTM2 LRRTM3 LRRTM4 LSM11 LTBP1 LTBP2 LTBR LUM LXN LY6G5C LY6H LY75 LYPD1 LYPD5 LYPD6B LYSMD2 LZTS3 MAF MAGI1 MAGI3 MALL MAMSTR MANEAL MAOA MAP1B MAP2 MAP3K9 MAP6 MAP7 MAP7D2 MAPK10 MAPK11 MAPK8 MAPK8IP1 MAPK8IP2 MAPT MARCKSL1 MARK1 MARVELD1 MASP1 MAST1 MAT1A MATCAP1 MATCAP2 MATK MATN2 MATN4 MB MBOAT1 MCF2 MCF2L MCF2L2 MDFI MDGA2 MDH1B MECOM MED12L MEGF11 MEI4 MELTF MEOX1 MFAP2 MFAP4 MFNG MFSD6 MGAT4A MGAT4C MGAT5B MGLL MICA MINAR1 MKRN3 MLLT11 MMD MMD2 MME MMEL1 MMP13 MMP14 MMP16 MMP2 MMP24 MMP28 MMRN2 MOAP1 MORC4 MORN4 MORN5 MOXD1 MPP7 MPPED1 MPZL2 MRC2 MRGPRX4 MRO MSANTD1 MSI1 MSR1 MSRB3 MSS51 MSX1 MSX2 MT1F MT1G MT3 MTCL3 MTMR7 MTSS1 MTTP MTUS2 MUC3A MXRA5 MYADML2 MYCL MYCT1 MYEF2 MYL3 MYO16 MYO1A MYO1C MYO3B MYO5A MYO6 MYOM2 MYORG MYOZ1 MYOZ3 MYRIP MYT1 MYT1L NAALADL1 NACAD NALCN NALF1 NALF2 NANOS1 NAP1L2 NAP1L3 NAP1L5 NAPB NAT16 NAV2 NBEAL2 NCAM2 NCAN NCEH1 NCKAP5 NCR3LG1 NDRG4 NDST4 NECAB2 NECTIN1 NEFH NEFL NEFM NEGR1 NEIL3 NELL1 NELL2 NET1 NETO1 NETO2 NEURL3 NEUROD1 NEUROD2 NEUROD4 NEUROD6 NEUROG2 NEXMIF NFAM1 NFASC NFATC1 NFATC2 NFIC NFIX NFKB2 NFKBIA NGEF NHLH1 NHSL2 NIBAN1 NICOL1 NID2 NIM1K NIPA1 NKAIN1 NKAIN2 NKAIN3 NKD2 NKX3-2 NKX6-1 NKX6-2 NLK NLRP2 NME5 NME9 NMI NMNAT2 NMRK2 NMU NNAT NNMT NOG NOL4 NOTCH2 NOVA1 NOVA2 NPAS2 NPAS3 NPFFR1 NPHS1 NPM2 NPTX1 NPY1R NPY5R NR0B1 NR1D1 NR2E1 NR3C1 NR4A3 NR5A2 NR6A1 NRAP NRARP NRCAM NRG1 NRG3 NRIP3 NRN1 NRSN1 NRTN NRXN1 NRXN3 NSG1 NSG2 NTF3 NTM NTRK2 NTRK3 NTSR1 NUDT10 NUP210 NUPR1 NXPH1 NXPH3 NYAP2 NYNRIN OAF OAS3 OAZ3 OGDHL OLFM1 OLFM3 OLFML1 OLFML3 OMD OMG ONECUT1 ONECUT2 ONECUT3 OPCML OPRD1 OR2L13 ORAI1 OSBPL10 OSCAR OSR1 OTOG OTOR OTUD7A OTX1 OTX2 OXER1 OXTR P2RX3 P2RY1 P3H1 P3H2 P3H3 P4HA1 P4HA2 P4HA3 PABPC1L2A PABPC1L2B PACRG PACSIN3 PADI2 PAIP2B PAK3 PAK5 PAK6 PALM2AKAP2 PALMD PAPPA PAPPA2 PAPSS2 PAQR3 PAQR4 PAQR9 PARD6A PARD6B PAX1 PAX2 PAX3 PAX5 PAX6 PAX8 PCDH10 PCDH11X PCDH15 PCDH18 PCDH9 PCDHA1 PCDHA10 PCDHA12 PCDHA2 PCDHA3 PCDHA4 PCDHA9 PCDHGA3 PCDHGA6 PCDHGB1 PCDHGC4 PCK2 PCLO PCOLCE PCOLCE2 PCP4 PCP4L1 PCSK1N PCSK2 PCYT1B PDE1A PDE1B PDE1C PDE4B PDE4C PDE7B PDE8A PDE8B PDGFB PDGFC PDGFD PDGFRB PDIA2 PDPN PDZD4 PDZD7 PEAR1 PEG3 PERP PEX5L PFKFB4 PGM1 PGM2L1 PHETA2 PHF11 PHF19 PHF21B PHF24 PHYHD1 PHYHIPL PI15 PI3 PIERCE1 PIEZO1 PIGZ PITPNC1 PITPNM3 PIWIL4 PKIA PKIB PKP3 PLA2G2A PLA2G7 PLAAT3 PLAAT5 PLAC9 PLAUR PLB1 PLCB1 PLCB2 PLCH1 PLCH2 PLCXD2 PLCXD3 PLD5 PLEKHD1 PLEKHG4 PLEKHG4B PLEKHH1 PLIN4 PLK5 PLOD1 PLOD2 PLP2 PLPP4 PLPPR1 PLPPR3 PLPPR4 PLPPR5 PLSCR4 PLVAP PLXDC2 PLXNC1 PLXND1 PMEPA1 PMFBP1 PMP2 PNCK PNMA2 PNMA3 PNMA5 PNMA6F PNMA8C PNOC PODN PODNL1 PODXL PODXL2 POF1B POGLUT3 POLR2F POSTN POU2F2 POU3F2 POU3F4 POU4F1 POU4F2 PPARG PPFIA2 PPFIA3 PPIC PPL PPM1E PPM1L PPP1R16B PPP1R17 PPP1R1A PPP1R1B PPP1R1C PPP1R27 PPP1R3B PPP1R3C PPP1R3G PPP2R2B PPP2R2C PPP2R5B PPP4R4 PRDM12 PRDM13 PRDM6 PRDM8 PRELID2 PRELP PRICKLE1 PRKAR2B PRKCB PRKCG PRKCH PRKCZ PRKN PRMT8 PROCR PROK2 PROKR1 PROX1 PRPH PRR36 PRRG4 PRRX1 PRRX2 PRSS16 PRSS23 PRSS35 PRSS56 PSD2 PTCHD1 PTCHD4 PTF1A PTGER4 PTGFR PTGIR PTGIS PTH1R PTN PTPN14 PTPN5 PTPRE PTPRH PTPRN PTPRN2 PTPRO PTPRR PTPRT PTPRZ1 PURG PVALB PXDN PYCR1 PYGL RAB11FIP4 RAB26 RAB27B RAB39A RAB39B RAB3A RAB3B RAB3C RAB3D RAB3IP RAB40A RAB41 RAB6B RAB6D RAB7B RAC2 RADIL RADX RALGPS1 RALYL RAMP2 RAMP3 RAP1GAP2 RAPGEF4 RAPGEF5 RARA RARG RARRES1 RASAL1 RASAL2 RASGEF1B RASGRF1 RASL10B RASL11B RASL12 RASSF2 RASSF5 RBFOX3 RBP1 RCAN1 RCAN2 RCN3 RCSD1 RECK REEP1 REEP2 RELL2 REM2 RFLNA RFLNB RFX3 RFX4 RGCC RGMA RGMB RGS11 RGS17 RGS20 RGS4 RGS7 RGS7BP RGS8 RGS9BP RHBDL2 RHEBL1 RHOD RHOV RHPN2 RIC3 RIIAD1 RIMKLA RIMS1 RIMS2 RIMS3 RIN3 RIPOR3 RIPPLY2 RIT2 RND1 RND2 RNF128 RNF180 RNF182 RNF208 RNF39 RNF43 RNFT2 ROR1 ROR2 RORB RORC RPE65 RPH3A RPL36A RPRM RPS6KA2 RPS6KL1 RRAD RRAS RRBP1 RRM2 RSPH1 RSPH14 RSPO2 RSPO3 RTBDN RTL3 RTN1 RTN3 RTP5 RUFY3 RUNDC3A RUNDC3B RUNX1 RUNX2 RXRA RYR2 S100A1 S100A11 S1PR1 SALL1 SALL2 SALL3 SAMD10 SAMD11 SAMD12 SAMD15 SAPCD2 SARM1 SAXO5 SBK1 SBSPON SCAMP5 SCARF2 SCD5 SCG2 SCG3 SCG5 SCIN SCML4 SCN11A SCN1A SCN1B SCN2A SCN3A SCN3B SCN8A SCN9A SCNN1A SCRG1 SCRT1 SCRT2 SCUBE1 SCUBE3 SCX SDC1 SDC2 SDC4 SEC11C SEC14L5 SEC24D SELENBP1 SELENOP SEMA5B SERP2 SERPINA1 SERPINA3 SERPINB2 SERPINE1 SERPINH1 SERPINI1 SERTAD4 SEZ6 SEZ6L SEZ6L2 SFRP2 SGCG SGIP1 SGSM1 SH2D3C SH2D4A SH2D5 SH3BP1 SH3GL2 SHANK1 SHANK2 SHC3 SHD SHH SHISA2 SHISA3 SHISA9 SHOX SHROOM4 SHTN1 SIAH3 SIM2 SIPA1L2 SIRPA SIX2 SIX3 SIX5 SKIDA1 SKOR1 SKOR2 SLA SLAIN1 SLC12A1 SLC12A5 SLC13A4 SLC13A5 SLC14A1 SLC15A3 SLC16A11 SLC16A4 SLC16A5 SLC17A6 SLC17A7 SLC18A3 SLC1A2 SLC1A6 SLC22A23 SLC22A3 SLC22A6 SLC25A18 SLC25A43 SLC26A4 SLC26A7 SLC27A6 SLC2A4RG SLC2A5 SLC2A6 SLC2A9 SLC30A3 SLC32A1 SLC35F1 SLC35F2 SLC35F3 SLC35F4 SLC39A8 SLC40A1 SLC43A1 SLC43A3 SLC44A4 SLC45A1 SLC47A1 SLC4A10 SLC4A4 SLC4A8 SLC4A9 SLC51B SLC68A1 SLC6A1 SLC6A11 SLC6A13 SLC6A15 SLC6A17 SLC6A6 SLC7A10 SLC7A14 SLC7A2 SLC8A1 SLC8A2 SLC9A2 SLC9A4 SLC9A7 SLC9A9 SLCO1A2 SLCO1C1 SLFN11 SLFN12 SLIT1 SLIT3 SLITRK1 SLITRK3 SLITRK5 SLITRK6 SLN SLPI SMAD3 SMAD6 SMAD7 SMCO4 SMIM10 SMIM10L2A SMIM18 SMIM45 SMKR1 SMO SMOC1 SMOC2 SMPD3 SMTN SMTNL2 SNAI1 SNAI2 SNAP23 SNAP25 SNAP91 SNCA SNCB SNCG SNN SNORC SNTG1 SNX10 SNX18 SNX2 SNX22 SOCS2 SOD3 SORCS3 SORT1 SOSTDC1 SOWAHA SOWAHD SOX1 SOX11 SOX14 SOX2 SOX21 SOX3 SOX6 SOX9 SP100 SP110 SPA17 SPARC SPECC1 SPIRE2 SPOCK2 SPRED3 SPRN SPTBN2 SPTBN4 SPTSSB SRCIN1 SRD5A1 SRGAP3 SRGN SRPX2 SRRM3 SRRM4 SSC5D SSPN SST SSTR2 ST18 ST3GAL4 ST6GAL2 ST8SIA2 ST8SIA3 ST8SIA4 STAC STAC2 STAG3 STARD8 STAT4 STEAP1B STEAP4 STK32A STK32B STMN2 STMN3 STMN4 STOX1 STRC STT3B STX1A STX1B STXBP5L SUCNR1 SULT2B1 SULT4A1 SUSD2 SUSD5 SV2A SV2B SV2C SVEP1 SVOP SYBU SYCP2 SYDE1 SYN1 SYN2 SYN3 SYNDIG1 SYNE4 SYNGR3 SYNJ1 SYNPO SYNPR SYP SYT1 SYT11 SYT12 SYT13 SYT14 SYT16 SYT2 SYT3 SYT5 SYT7 SYT8 SYT9 SYTL5 TAC1 TAC3 TACR1 TACR3 TACSTD2 TAFA2 TAFA4 TAGLN3 TAL1 TBC1D2B TBC1D30 TBC1D8B TBX15 TBXA2R TCEA3 TCEAL2 TCEAL6 TCERG1L TCF19 TCF7 TCF7L1 TCIRG1 TCN2 TDO2 TDRD7 TDRKH TECPR1 TENM1 TENT5B TENT5C TESC TESK2 TET3 TFAP2B TFAP2D TFCP2L1 TFPI2 TFR2 TGFA TGFB3 TGFBI TGFBR2 TGFBR3 TGM2 TH THAP10 THBS1 THRB THSD7B TIGD3 TIGIT TIMP4 TIPE3 TK1 TKTL1 TLCD3A TLCD3B TLCD4 TLE2 TLL1 TLR2 TLR4 TLX3 TM7SF2 TMBIM1 TMC6 TMCO4 TMEFF1 TMEFF2 TMEM100 TMEM106A TMEM108 TMEM109 TMEM119 TMEM121B TMEM130 TMEM132B TMEM132D TMEM132E TMEM145 TMEM151A TMEM151B TMEM163 TMEM170B TMEM178A TMEM178B TMEM191B TMEM191C TMEM196 TMEM198 TMEM204 TMEM214 TMEM216 TMEM229A TMEM229B TMEM232 TMEM243 TMEM255A TMEM26 TMEM266 TMEM278 TMEM35A TMEM59L TMEM62 TMEM63C TMEM74 TMEM74B TMOD2 TMSB15A TMTC4 TNC TNFAIP8 TNFRSF10C TNFRSF10D TNFRSF11B TNFSF12 TNN TNNI3 TNR TNS2 TNS3 TNS4 TOP6BL TPBGL TPD52 TPPP TRABD2B TRAM2 TRARG1 TREX2 TRH TRIM24 TRIM36 TRIM59 TRIM6 TRIM67 TRIM7 TRMT9B TRPC3 TRPC4 TRPC5OS TRPM1 TRPV4 TSPAN19 TSPAN2 TSPEAR TSPOAP1 TSPYL4 TTBK1 TTC9 TTC9B TTLL7 TTLL9 TTYH1 TUBA1A TUBB2A TUBB2B TUBB3 TUBB4A TUNAR TWIST1 TYMP UBA7 UBE2QL1 UBXN10 UBXN2B UCHL1 UCMA UMODL1 UNC13A UNC13C UNC5A UNC79 UNC80 UNCX UPP1 USH1C USP43 USP44 UTS2 UTS2B VAMP2 VASN VAT1L VAV3 VAX2 VCAN VDR VEGFD VEPH1 VGF VIPR1 VMO1 VSIR VSNL1 VSTM2A VSTM2B VSTM2L VSTM5 VTN VWA5B2 VWC2L WASF1 WDR17 WDR49 WDR72 WFDC1 WFIKKN2 WIPF1 WNK2 WNK4 WNT2 WNT3 WNT5B WNT7A WNT7B WNT9B WSCD1 WSCD2 WWC1 WWP2 XAF1 XDH XG XK XKR5 XKR7 XKR8 XPNPEP2 XPR1 XYLT1 YBX2 YPEL1 YWHAH YY2 ZBBX ZBTB8B ZC2HC1C ZCCHC12 ZCCHC18 ZCCHC24 ZDHHC11B ZDHHC22 ZDHHC23 ZFHX2 ZFP36L1 ZFR2 ZFYVE28 ZIC3 ZMAT1 ZMAT4 ZMYND15 ZNF157 ZNF195 ZNF208 ZNF215 ZNF229 ZNF248 ZNF33B ZNF365 ZNF382 ZNF385B ZNF385D ZNF439 ZNF469 ZNF48 ZNF536 ZNF540 ZNF620 ZNF676 ZNF680 ZNF713 ZNF714 ZNF728 ZNF736 ZNF804A ZNF835 ZSCAN1 ZSCAN16 ZSWIM5
